Paper: PMC10956189
Source: Rummagene, which extracts columns of genes from supplementary tables. Genes are given as human symbols even where the study used another organism, and not in the table's order.

Column: 40246_2024_Article_595.nxml-Table_3-Causal_gene
Genes (14): EPG5 NKX6-2 COL12A1 H3-3B HMGA2 KCNB1 DSG2 CASK PDHA1 FOXG1 SMAD6 ZNF711 FBXW7 HDAC8
